Source: Rummagene, which extracts columns of genes from supplementary tables. Genes are given as human symbols even where the study used another organism, and not in the table's order.

Genes (5): ADRA2C, CHRM1, DRD1, DRD2, HTR2A
Column: 12859_2025_Article_6198.nxml-Table_10-Unnamed_2

Genes (5): ADRA1B, CHRM5, DRD4, HTR1A, HTR2C
Column: 12859_2025_Article_6198.nxml-Table_10-Unnamed_6

Genes (716): ABAT, ABCC2, ABCC8, ABL1, ABL2, ACACA, ACE, ACE2, ACHE, ACP1, ACTR2, ACY3, ADA, ADH1A, ADH1C, ADH5, ADORA1, ADORA2A, ADORA2B, ADRA1A, ADRA1B, ADRA1D, ADRA2A, ADRA2B, ADRA2C, ADRB1, ADRB2, ADRB3, AGTR1, AGTR2, AHR, AK1, AKR1B1, AKR1C3, AKT1, AKT2, ALDH1A1, ALDH2, ALDH3A1, ALDH7A1, ALOX5, ALPG, AMD1, AMY1A, AMY2A, ANPEP, ANXA1, ANXA3, ANXA5, AOC3, APCS, APP, AQP1, AR, ARF1, ARF4, ARL1, ARL3, ARL5A, ARPC1B, ARPC3, ARPC5, ASIC1, ASIC2, ASPH, ATIC, ATOX1, ATP1A1, ATP5F1C, ATP6V1A, AVPR1A, AVPR1B, AVPR2, B2M, BCHE, BCL2, BDKRB2, BGLAP, BHMT, BLVRB, BPI, BRAF, BST1, BTK, C8G, CA12, CA2, CA3, CA4, CA6, CA8, CA9, CACNA1A, CACNA1B, CACNA1C, CACNA1D, CACNA1F, CACNA1G, CACNA1H, CACNA1S, CACNB2, CACNB3, CACNB4, CALM1, CALR, CALY, CAMP, CAPN1, CASP1, CASP3, CASR, CCL2, CCL5, CCL8, CCND1, CCR5, CD1A, CD247, CD46, CD55, CD80, CDH5, CDK1, CEL, CES1, CFL1, CFTR, CHEK1, CHM, CHRM1, CHRM2, CHRM3, CHRM4, CHRM5, CHRNA1, CHRNA2, CHRNA3, CHRNA4, CHRNA5, CHRNA7, CHRNB1, CHRNB2, CHRNB4, CHRND, CHRNE, CHRNG, CHUK, CKS1B, CLK1, CLK3, CMPK1, CNR1, CNR2, COMT, COPG1, COX4I1, COX5B, COXFA4L2, CREB1, CREBBP, CRH, CRYZ, CSF1R, CSF2RA, CSF2RB, CSK, CTLA4, CTSD, CUBN, CXCR1, CYCS, CYP11A1, CYP11B1, CYP17A1, CYP19A1, CYP1A2, CYP2C9, CYP3A4, CYTH2, DAO, DAPP1, DBH, DCK, DCPS, DDR1, DHFR, DLD, DNMT1, DPP4, DPP6, DRD1, DRD2, DRD3, DRD4, DRD5, DUSP23, EDNRA, EDNRB, EEF1A1, EFNB2, EGF, EGFR, ELN, ENPEP, ENPP1, EPHA2, EPHA7, EPHB2, EPHB4, ESR1, ESR2, ESRRA, ESRRG, F10, F2, F5, FASN, FBP1, FCER1G, FCGR2A, FDPS, FDX1, FFAR1, FGA, FGB, FGF1, FGF2, FGF4, FGFR2, FGFR3, FGG, FHIT, FKBP1A, FLT1, FLT3, FLT4, FOS, FSHR, FXYD2, FYN, GAA, GABBR1, GABBR2, GABRA1, GABRA3, GABRA4, GABRB1, GABRB2, GABRB3, GABRD, GABRG1, GABRG2, GABRG3, GABRR1, GABRR2, GART, GBA1, GJA1, GLO1, GLP1R, GLRA2, GLRB, GLRX, GLS2, GLUD1, GLUD2, GM2A, GNG2, GNGT1, GNRHR, GPX2, GRB2, GRIA1, GRIA2, GRIA3, GRID2, GRIK1, GRIK2, GRIK3, GRIK5, GRIN1, GRIN2B, GRIN2C, GRIN2D, GRIN3A, GRIN3B, GRK2, GRM1, GRM2, GRM3, GRM4, GRM5, GRM7, GRM8, GSK3B, GSN, GSR, GSTA1, GSTA2, GSTM4, GSTP1, GSTZ1, GYG1, HAGH, HBA1, HCK, HDAC2, HDAC6, HDAC9, HGF, HIF1A, HINT1, HMGCR, HNF1A, HNF4A, HNF4G, HPN, HPRT1, HRAS, HRH2, HRH4, HSP90AA1, HSP90B1, HSPA8, HTR1A, HTR1B, HTR1D, HTR1F, HTR2A, HTR2B, HTR2C, HTR3A, HTR4, HTR6, HTR7, IDH3A, IDH3G, IFNAR1, IFNG, IGF1R, IKBKB, IL1B, IL3, IL5, IL6, IMPA1, IMPA2, IMPDH2, ITGA4, ITGAL, ITGAV, ITGB2, ITGB3, ITK, ITPR1, JAK1, JAK2, JUN, KCNA1, KCND2, KCND3, KCNE1, KCNH2, KCNJ1, KCNJ11, KCNJ12, KCNJ3, KCNJ5, KCNJ6, KCNJ8, KCNK1, KCNK3, KCNK9, KCNMA1, KCNMB1, KCNN2, KCNN4, KCNQ1, KCNQ2, KCNQ3, KCNQ4, KDR, KIT, KRT8, LALBA, LCK, LGALS7, LHCGR, LIPF, LIPT1, LRAT, LRP1, LRP2, LSM6, LTA, LTA4H, LTC4S, LY96, LYN, M6PR, MAOA, MAOB, MAP1A, MAP2, MAPK1, MAPK14, MAPK3, MAPK8, MAPK9, MC2R, MCFD2, MDM2, METAP2, MGAM, MGST2, MGST3, MMAA, MMAB, MMP13, MMP20, MMP3, MMUT, MPO, MT-ND1, MTNR1A, MTNR1B, MTOR, MTR, NDUFA1, NDUFA13, NDUFA6, NDUFB10, NDUFB3, NDUFS6, NDUFV3, NEU1, NFKB1, NFKB2, NISCH, NME1, NME2, NOS1, NOS2, NOS3, NPPB, NPR1, NPR2, NPR3, NPY, NQO2, NR0B1, NR1H2, NR1H3, NR1H4, NR1I2, NR3C1, NR3C2, NR5A1, NRP1, NSF, NT5C2, NT5E, NTRK1, NTRK2, NTSR2, OAZ2, OGDH, OPRD1, OPRK1, OPRM1, OXT, OXTR, P2RY12, P2RY2, PAEP, PANX1, PARK7, PDE10A, PDE1A, PDE3B, PDE4A, PDE4B, PDE4D, PDE5A, PDE6G, PDE6H, PDE9A, PDGFRA, PDGFRB, PDPK1, PFN2, PGD, PGF, PGM1, PGR, PIK3R1, PIK3R2, PIK3R3, PIN1, PLA2G1B, PLA2G2A, PLAT, PLAU, PLD1, PLD2, PLG, PLIN3, PLK1, PLOD3, PNLIP, PNP, POLA1, POLA2, POLB, POLE, POLE2, POLE3, POLE4, POMC, PON1, PPARA, PPARD, PPARG, PPIC, PPIF, PRDX2, PREP, PRKAB1, PRKAB2, PRKACA, PRKACB, PRKCI, PRKCQ, PRLR, PRNP, PRSS1, PSAP, PSMB1, PSMB2, PSMB3, PSMB4, PSMB5, PSMB7, PSMD1, PSMD2, PSPH, PTGDR, PTGER1, PTGER2, PTGER3, PTGFR, PTGIR, PTGS1, PTGS2, PTH, PTK2, PTK2B, PTPN11, PTPN4, PTPRE, PTPRS, PYCR2, RABGGTB, RAC1, RAF1, RAMP1, RAMP3, RAP2A, RARA, RARB, RARG, RB1, RBP1, RBP3, RDH5, REN, RET, RHEB, RHO, RHOA, RLBP1, RNASE2, RORA, RORB, RPL11, RPL13A, RPL23A, RRM1, RRM2, RRM2B, RSL24D1, RXRA, RXRB, RXRG, RYR1, S100A1, S100A11, S100A12, S100A13, S100A2, S100A4, S100A7, S100B, S100P, SAA1, SAT1, SCGB1A1, SCN10A, SCN1B, SCN2A, SCN3A, SCN3B, SCN4A, SCN4B, SCN5A, SCNN1A, SCNN1B, SCNN1D, SCNN1G, SERPINA1, SERPINC1, SERPINE1, SI, SIGMAR1, SLC12A1, SLC12A2, SLC12A3, SLC12A4, SLC12A6, SLC18A2, SLC1A4, SLC22A11, SLC22A4, SLC22A6, SLC29A1, SLC6A1, SLC6A2, SLC6A3, SLC6A4, SLC6A5, SLC6A8, SLC6A9, SLC7A11, SLC9A1, SMO, SMPD1, SNRPA, SNU13, SNX3, SOD1, SRC, SSTR1, SSTR2, STAT5B, STMN4, SULT1E1, SULT2B1, SYK, TACR1, TBXA2R, TFF2, TGFB1, TGFBR1, TGM2, THRA, THRB, TK1, TLR7, TLR8, TLR9, TNF, TNFRSF1A, TNFSF11, TNNC1, TNNC2, TOP1, TOP2A, TOP2B, TP53, TPO, TRAPPC2, TRAPPC3, TRAPPC4, TRDMT1, TSPO, TUBA1A, TUBA1B, TUBA1C, TUBA3C, TUBA4A, TUBA8, TUBB, TUBB1, TUBB3, TUBB4B, TUBG1, TXNRD1, TYK2, TYMS, TYR, UBE2D2, UCK2, UGCG, UPP1, UQCRB, UQCRQ, UROD, VAMP1, VCAM1, VDR, VEGFA, XDH, XIAP, YES1, YWHAE, ZAP70
Column: 12859_2025_6198_MOESM1_ESM.csv--Target

Paper: PMC12309189
